Paper: PMC6929405
Gene lists read by software from the paper's tables and supplementary files (Rummagene). Names were converted to human gene symbols, whatever the organism studied; row order is not kept.

Column: 12859_2019_Article_3197.nxml--Gene_1
Caption: Thus, the top-ranked pairs are more likely to be potential SL pairs. In Table **2**  The predicted top 10 novel SL gene pairsIGFBP3MAPK12CDK4IGHMBP2PMS2NHP2CDK2
Genes (5): POLD4, UNG, PARP2, IGHMBP2, XRCC2

Column: 12859_2019_Article_3197.nxml--Gene_2
Caption: Thus, the top-ranked pairs are more likely to be potential SL pairs. In Table **2**  The predicted top 10 novel SL gene pairsIGFBP3MAPK12CDK4IGHMBP2PMS2NHP2CDK2
Genes (7): IGHMBP2, CDK4, IGFBP3, CDK2, PMS2, MAPK12, NHP2
